Paper: PMC7871731
Gene lists read by software from the paper's tables and supplementary files (Rummagene). Names were converted to human gene symbols, whatever the organism studied; row order is not kept.

Column: v1.xml-Table_1-Unnamed_0
Genes (13): ABCA1 ARHGEF40 CKAP5 DBH FNIP1 FSD1L KIF1C LIPC LIPG MYH6 NR1H3 RNF111 TTN
